Paper: PMC6537586
Source: Rummagene, which extracts columns of genes from supplementary tables. Genes are given as human symbols even where the study used another organism, and not in the table's order.

Column: v1.xml-TABLE_2-Gene_A
Genes (42): ABHD18, ABHD2, ALDH1A3, AP1G2, AZGP1, BIN1, CDC14A, CERS6, DBI, ELL2, EPB41L4B, FKBP5, FST, GSR, HERC3, INPP4B, IQGAP2, KLK4, KRT73, LARP1B, MERTK, MME, MPST, NT5E, NUP88, PGM3, PLEKHA7, PLK2, PLPP1, PTPN13, SDC4, SMS, SORD, SPDEF, SRP19, SSX2IP, STK39, TNFAIP8, UCK2, VAPA, ZIC2, ZMIZ1

Column: v1.xml-TABLE_2-Gene_B
Genes (11): CAMKK2, ELL2, IRF2BP2, KRT8, MBL2, PNKD, RAB4A, SELENOP, SLC30A1, TM4SF1, TMEM37
